Paper: PMC8204625
Gene lists read by software from the paper's tables and supplementary files (Rummagene). Names were converted to human gene symbols, whatever the organism studied; row order is not kept.

Column: 12974_2021_Article_2180.nxml--Gene_name
Caption: and BD Biosciences (San Diego, CA, USA). These include FITC-conjugated anti-mouse-F4/80 (BM8), PE-conjugated anti-mouse CD**1**  Specific primers for the expression of cytokines, chemokines, transcription factor, and JEV RNA used in real-time qRT-PCRTNF-αIL-6IFN-αIFN-βCCL2CXCL2RIG-IMDA5IRF3IRF7ISG49ISG54ISG56Claudin-1Claudin-5OccludinZO-1ICAM-1JAMβ-actin
Genes (12): CCL2, CXCL2, F11R, ICAM1, IFIH1, IFIT1, IFIT2, IL6, IRF3, IRF7, RIGI, TJP1
